Paper: PMC12864044
Source: Rummagene, which extracts columns of genes from supplementary tables. Genes are given as human symbols even where the study used another organism, and not in the table's order.

Column: 41590_2025_2390_MOESM5_ESM.xlsx-combined_stats-genes_associated_with_rxn
Genes (357): A4GALT AACS AADAT AASS ABAT ACACB ACAD9 ACADM ACADS ACHE ACLY ACMSD ACOT12 ACOX1 ACOX2 ACSL1 ACSL3 ACSM1 ACSS2 ADA ADH5 ADO ADSL AFMID AGA AGL AGMAT AGXT AGXT2 AK5 AKR1A1 AKR1D1 ALAD ALDH4A1 ALDH5A1 ALDH6A1 ALDH7A1 ALDH9A1 ALDOB ALG1 ALG12 ALG2 ALG3 ALG5 ALOX5 ALPL AMACR AMD1 AMT ANPEP AOC1 AOC3 AOX1 APRT ARG2 ARSA ARSB ASAH1 ASNS ASPG ATIC ATP10A AUH AZIN2 B3GALNT1 B3GALT4 B3GNT6 B4GALNT1 BAAT BCAT1 BCAT2 BCO1 BDH1 BPNT1 BTD C1GALT1 CAD CARNS1 CAT CBR1 CBS CD38 CDIPT CDO1 CERK CHDH CLYBL CMA1 CMAS CMPK1 CNP COASY COQ3 CPS1 CPT2 CRAT CROT CSHL1 CTH CYP11A1 CYP11B1 CYP17A1 CYP19A1 CYP27A1 CYP51A1 CYP7A1 DAO DBT DCK DCT DCXR DDC DDO DECR1 DECR2 DGUOK DHCR24 DHCR7 DHFR DHODH DLAT DLST DMGDH DOLPP1 DPAGT1 DPYD DTYMK DUT EBP EHHADH ENTPD4 ESD ETFDH ETNPPL FADS1 FADS2 FAH FASN FCSK FDFT1 FDPS FLNB FPGS FTCD FUCA1 FUCA2 FUT1 FUT8 FUT9 GAL3ST1 GALC GALE GALT GAMT GART GATM GBA1 GBE1 GBGT1 GCDH GCNT1 GCNT2 GCNT3 GDA GFUS GGCT GGT1 GGT5 GLA GLO1 GLUD1 GLYCTK GMDS GMPS GNE GNMT GNS GOT1 GOT2 GPD1 GRHPR GSR GSTZ1 GUSB H6PD HAAO HAL HGD HIBADH HIBCH HLCS HMGCL HMGCR HMGCS1 HMGCS2 HNMT HPD HPRT1 HSD11B1 HSD17B2 HSD17B3 HSD17B4 HSD17B7 HSD3B2 HSD3B7 IDH1 IDH2 IDS IDUA INPP1 ISYNA1 ITPA IVD KDSR KHK KL KMO KYAT1 KYNU LCAT LPO LTA4H MAN1B1 MAN1C1 MAN2B1 MANBA MCEE ME1 ME2 MGAM MGAT1 MGAT2 MGAT3 MGAT5 MGLL MIOX MLYCD MMUT MOGS MPO MPST MTAP MTHFR MTR MVD MVK NAGA NAGK NAGLU NANS NIT2 NME4 NMNAT1 NMRK1 NNMT NNT NT5C3A NT5M NUDT5 OAT ODC1 OGDH OPLAH OTC OXSM PAH PCBD1 PCK1 PCYT2 PDE9A PDGFB PFKL PGD PGLS PGM1 PGM3 PHGDH PHOSPHO1 PHYH PIGL PIGQ PIK3C2B PIPOX PKLR PKM PLA2G7 PLCB1 PLD1 PLD2 PMVK PNMT PNPO PPA2 PPAT PPCDC PPCS PSAT1 PSPH PTDSS1 PTDSS2 PTEN PTGIS QDPR RDH5 RENBP RPE RPIA SARDH SC5D SCD5 SCP2 SDS SGSH SHMT1 SLC25A2 SLC27A2 SLC27A5 SOD1 SOD3 SORD SQLE SRM ST3GAL1 ST3GAL2 ST3GAL3 ST3GAL5 ST6GAL1 ST6GALNAC1 ST8SIA1 ST8SIA5 SULT1A1 SUOX TALDO1 TBXAS1 TH THTPA TK2 TM7SF2 TPI1 TPO TPTE TREH TST TXNRD1 TYMP TYMS TYR UGCG UGP2 UGT1A1 UGT1A8 UMPS UPB1 UROD UROS XDH XYLB
